Paper: PMC7940162
Gene lists read by software from the paper's tables and supplementary files (Rummagene). Names were converted to human gene symbols, whatever the organism studied; row order is not kept.

Column: 12028_2020_Article_988.nxml--Level
Caption: There were **1**  Demographic details of the AIS grade C patientsC5T12C4C6C7L1L3
Genes (6): C4A, C5, C6, C7, CD6, CYRIB
